Paper: PMC10570148
Gene lists read by software from the paper's tables and supplementary files (Rummagene). Names were converted to human gene symbols, whatever the organism studied; row order is not kept.

Column: mmc1.docx-0-Unnamed_0
Caption: Multimedia component 1
Genes (7): IL4 IL6 SPP1 IL10 IL13 IL18 CD86
